Paper: PMC7747741
Gene lists read by software from the paper's tables and supplementary files (Rummagene). Names were converted to human gene symbols, whatever the organism studied; row order is not kept.

Column: 41598_2020_78463_MOESM3_ESM.csv--HAO2
Caption: of which were hypo-methylated genes. For details about the 89 genes, see Supplementary Table **S1**  Supplementary Information 3
Genes (79): ACSM5, ADGRG5, ADH1B, AQP8, ASPA, BGLAP, C11orf21, C14orf180, C19orf38, C20orf202, CA14, CALML6, CCDC9B, CCN5, CD300C, CD33, CFAP45, CLCA1, CLEC2B, CNGA1, CNKSR1, CRYAA, CX3CR1, DENND2D, ECHDC2, ELF1, FAM124B, FCRL1, FCRL3, FGL2, HAMP, IFITM3, IGFL3, KRTAP10-3, KRTAP13-4, KRTAP2-1, LCE3A, LTBR, MBOAT1, MMP27, MS4A6A, MYH2, MYL3, MYL7, NKG7, OR52H1, OR8G1, PABPC4L, PARP15, PGLYRP1, POU2AF2, PTK6, PTPN7, RARRES1, RGR, S100A16, S100B, SCGB2B2, SELE, SELENOP, SERPINC1, SLC16A5, SLCO1C1, SUCLG2, TAS2R41, TBC1D10C, TINAG, TINAGL1, TMEM119, TMEM150B, TMEM213, TMEM273, TNFRSF17, TREM1, TSGA10IP, TSPAN32, UGT3A1, VCAM1, ZNF763
